Source: Rummagene, which extracts columns of genes from supplementary tables. Genes are given as human symbols even where the study used another organism, and not in the table's order.

Genes (7): AR NR0B2 NR1H4 NR3C2 PGR THRA VDR
Column: pharmaceuticals-17-00875.nxml-Table_1-Nuclear_Receptor_Target

Paper: PMC11279859
